Paper: PMC5266507
Source: Rummagene, which extracts columns of genes from supplementary tables. Genes are given as human symbols even where the study used another organism, and not in the table's order.

Column: v1.xml-Table_3-Gene
Genes (10): ASXL1 CBL CEBPA CSF3R EZH2 JAK2 KDM6A SETBP1 SRSF2 U2AF1
